Paper: PMC10209542
Source: Rummagene, which extracts columns of genes from supplementary tables. Genes are given as human symbols even where the study used another organism, and not in the table's order.

Column: mmc2.xlsx-genes-de-GeneID
Caption: in patients versus controls (for a complete list of significantly differentially expressed transcripts see **Table S1**)  Table S1. Differentially expressed transcripts and mRNA isoforms in adipose tissue from controls and pheochromocytoma patients, related to Figure 2The full list of transcripts and isoforms showing significant differential expression in our RNA-seq analysis of human adipose samples. Separate tabs indicate total (genes-de) or mRNA isoform-specific (isoforms-de) analyses
Genes (702): RHOU GRB2 WDFY4 NOS3 MAML1 PANX2 CD79B DUOXA1 SGK2 CD300A DOLPP1 FYB1 ZNFX1 VSIR PGA4 JAK3 MYO1F IER5 ESPL1 FUT3 GTF2B PARVG ILDR2 CD72 LYN CD53 B4GALT6 PHOSPHO1 IL1R2 MX1 GRID2 LCP1 MGAM BNC1 UBASH3B FFAR2 CHRNA10 CTSC PPDPFL TP53BP2 EEFSEC LAT2 APOL1 SYTL1 WAS MSANTD4 PRKCB CST7 SASH3 COMMD10 TTC39A DYSF FBP2 SLC8A1 RIPOR2 MNDA CXCR2 SPP1 NEFL C5AR2 EPM2AIP1 PRSS36 PPP1R15B FADS1 PCDHB11 TFEC STK17A PEBP4 CACNA1B UNC93B1 C11orf91 OAS3 PGGHG ATP2B3 RASSF5 IDO1 DDR1 SOCS1 FPR2 EIF3C TEAD4 PARP2 PIK3R5 TGFB1 IL1A HS3ST2 ZNF582 SHKBP1 ABCG5 C6orf136 ERAP2 PARS2 BCL10 APOBR CISD1 LRRK1 LTBP2 FCER1G CCL11 AIM2 ISCA2 RBM38 REM2 C3AR1 ANKRD22 TMEM120B PREPL EVI2A F8A3 FPR1 SLAMF1 MT1A IRAK3 AQP9 ACSS2 RUNX3 PLSCR2 EHF L1CAM NUP214 S1PR4 NLRC4 CAPRIN2 CDK5R1 KCNK3 ZNF460 APIP ARSD GPR35 PLAUR SIGLEC5 TET3 PTPN6 CD226 VNN2 CSF2RB L1TD1 ARID4B LPCAT1 MT1M KCNJ15 SYK PNP TBXAS1 CRISP3 LAG3 CCL3 OGDHL UROS RHOF SLA CADM4 NDUFA13 BAIAP2 CFL2 ADAMTS9 TM4SF1 NDRG1 BCL7A DCP2 SERTAD1 SLAMF8 CRTAM HMOX1 TRIM14 APOO KCNE1 B3GNT8 TIMCC SFXN4 APLN DENND3 FOXRED1 STK10 SDHAF4 SLC22A4 CCDC51 IQCN TUT7 PDHB LMNTD1 ACSF2 DNAI3 SKIC8 MAPK8IP2 DPEP3 SPX LHX2 VAV1 IL18 LIMK2 IL4R CYSLTR2 TNFRSF11B KCNAB2 MYO9B LACTB2 GJB6 MRM2 FUT7 NAMPT BAG6 PTGES2 NEFH KIF21B CLEC7A DHRS11 CCL8 ARHGAP30 NKX3-2 FECH SAT1 UPK3B UQCC1 HSD17B8 ABCB5 AGTPBP1 THBS1 MAFF MXD1 MYLIP SCOC LIPN ITGAL REL SLC16A3 RELT RNASET2 BCL2A1 GPR65 PTK2B ARHGAP26 IFI16 CKMT2 NAA40 IL1RN IFIT2 XIRP1 IFITM2 SHISA2 GLT1D1 MACROH2A1 ADGRE3 PADI2 SLC22A3 SULT4A1 CMTM2 FSD2 MLIP SLC43A2 PAG1 CRB2 MICAL1 FABP3 CMTM6 TMEM144 AP1M2 STRC ITLN1 ACACA RUBCNL ELF1 PIK3CA HARS2 ATP5MJ ZC3HAV1 VWA5B2 MRPL23 RAC2 DSE ISG20 EEF1A2 S100P ST13 PODN GCNT1 RGL4 TREML2 ARHGAP25 BCKDHA TIPE3 IL18RAP ELOVL6 SAMSN1 CHCHD6 ALOX15 ANPEP RPS4X ALOX5AP REC8 VPS45 HLX GCA TRIM22 AOAH NT5DC1 CLEC4D SUSD6 KLK11 PLXNB3 SAP30 COQ9 TREM1 TRIM21 MKKS ETS2 BACH1 ROPN1L CCDC88B HHIPL2 ADGRE2 DOK3 RDH12 IGSF11 ADAM8 TAP1 FHOD3 SH3TC1 ABHD11 LPAR2 SLC6A15 CISH DECR1 CXCL16 GRB7 RNASE6 TIMM29 UCP1 NUDT7 DCAF17 LRG1 PTBP3 ENDOG FRAT1 CASS4 ANXA8 SLCO3A1 EVA1C NRCAM ZCRB1 RANBP17 AANAT IL12RB1 CEACAM4 AMACR KHDC4 CKMT1A RAPH1 SLC5A3 KMO NDNF C1orf162 WFDC3 RUNX1 TRIM25 RXRB HSD17B12 TENT5C ARHGAP45 KCTD7 PMAIP1 ARHGDIB PRR15 ADAMTS3 ASF1B KCNJ14 FBXO39 FMC1 ESRRG STK17B HAL FKBP11 WT1 PANK1 DEF6 BTG1 EMX1 DTX3L TMEM154 ZNF536 MGAT4C ARG1 COA6 SRGN ICAM4 PEAK3 NPL SERPINB1 DDX43 LST1 KCNJ3 SPHK1 SPI1 CCNG2 ALOX5 IFI27L1 OSMR GPRC5C RASGRP4 DBT C10orf105 CLCF1 FAM53C SCAND3 CES2 RUMY4 ADGRE5 ITGB2 CCL20 PTPRJ CORO1A RHBDF2 NUDT22 HLA-DOA PNPLA1 LCP2 TNFSF14 TNFRSF10C RPP21 PTGR2 ELL MYO18B CTH RGS14 IKZF1 TRPM2 PTPRC THBD IRX3 GFPT2 CDKN2D TLR4 SYT14 INPP5D CLN8 CLDN15 ITGAM GAPT MMP25 PTPN20 TNFSF8 DDC EVI2B SOCS3 CCL26 BASP1 CD274 TLR2 IGFBP3 AP5M1 AS3MT C1QA F7 PGLYRP1 TUBGCP5 IL2RG MRPL40 OSTF1 BDKRB1 PNLDC1 CSF3R ELMO1 PLSCR1 MYL4 ACBD5 STMN2 H2AC6 CHGB FLT3 CYP1A2 GPR132 KDM6B RYBP BEX1 IRF1 GDNF PRDM1 CDA HELZ2 TNS4 PPARGC1A MS4A4A CYC1 FCGR2A TET2 CHAD CRHR2 HLA-DRA FNBP1 SLC20A1 SMAP2 NRTN NBEAL2 IL17RA P2RY13 C5AR1 CTRL SLC7A5 UQCC2 ONECUT2 ZDHHC19 FKBP3 TIGD3 MCEMP1 SERPINA3 EML5 COL11A2 STXBP2 SLC11A1 SOX15 PADI4 TYROBP SELL TNFSF18 STON1 CRISPLD2 PPP1R15A CCL2 S100A8 TMEM203 NPHS1 CYP1A1 SLC9A2 NOTCH4 NMI XPO6 COL11A1 PLXDC2 TAGAP CD7 LAPTM5 SLC12A6 PNRC1 FAM50B DTWD2 SYT9 TIMM21 KCNJ2 GAS6 ACTB SEMA4A PMVK CYP4F3 KLHDC7A ZNF217 HOXA7 CXCR1 ZFP36L1 HLA-DPA1 SURF1 PUDP ATG9B SMUG1 ARHGAP9 NALF2 DIO2 HRH2 POMGNT1 APOBEC3A XDH DLK1 HCLS1 NUP43 AQP3 R3HDM4 MUC16 RUNDC3A ATG16L2 CXCL5 ELAPOR1 SLC45A4 PCK1 FOLR3 RELB NCF4 SLC27A6 TMEM97 NCF2 OLR1 CXCL6 H3-3B HACL2 NEFM PHACTR1 TFAP2C PIM1 MTHFD2 MYC GNA13 NFAM1 C1QB PREX1 CXCL8 RIGI DYNLT4 SERINC4 PTAFR FGFR2 VIPR2 C1QC DDX60L NDUFS6 CD163 NIBAN1 SECTM1 REN ANAPC13 FAHD1 CACNA2D1 WNT3 MRPL2 CORO7 RMND5A RSPO1 STC1 IL18R1 PRKAG1 MACROD2 FERMT3 DHRS9 IFIT3 ZNF267 SMTNL2 FSIP1 PLCB2 CCR6 BIN2 HMGB2 CYP2D6 TLR1 SPINT1 MPZL3 NCF1 CYTIP ARRB2 PIK3AP1 BCAT1 TMEM179 NLRP6 SPTBN2 HCK BEX5 MYD88 HMGCL UGT1A7 MCL1 KLK7 DOCK2 RNF149 CLEC4C FGD3 PNPLA4 ADGRG3 RIN3 CRACR2A TTC21A S100A12 TM6SF1 NLRP3 ARL17B ADH4 OASL CD37 CKMT1B JMJD1C MX2 CD177 TMEM177 AGO2 TMTC4 FAM135B PPT1 OSCAR RASGRP2 BMI1 MGAM2 FRAT2 EGR2 ANXA8L1 JUNB GMIP NDRG2 TLR8 CYP2C9 ITGAX ETV7 REEP6 CLEC4E BATF IRX5 GPR75 DPP10 SLC28A3 IL1R1 PCF11 ERV3-1 IL6R IGSF9 BIRC3 FGR TNNC1 S100A9
